Gene lists read by software from the paper's tables and supplementary files (Rummagene). Names were converted to human gene symbols, whatever the organism studied; row order is not kept.

Genes (10): ADRA2C, CCL2, CXCL6, GPR88, RRAD, SAA1, SPRY1, TSC22D3, VCAM1, ZBTB16
Column: fimmu-09-01026.nxml--Dex_vs_control
Caption: an impact on the immune response of macrophages against CD2-a E. coli strain (Table **1**)  Genes upregulated and downregulated by DexTSC22D3TRIM63SAA1NNMTFSTL3CSF2IL36GIL1AOSMLIF

Genes (10): CSF2, FSTL3, IL1A, IL36G, LIF, NNMT, OSM, SAA1, TRIM63, TSC22D3
Column: fimmu-09-01026.nxml--CD2-a_Dex_vs_CD2-a
Caption: an impact on the immune response of macrophages against CD2-a E. coli strain (Table **1**)  Genes upregulated and downregulated by DexTSC22D3TRIM63SAA1NNMTFSTL3CSF2IL36GIL1AOSMLIF

Paper: PMC5964128
